Paper: PMC10759719
Source: Rummagene, which extracts columns of genes from supplementary tables. Genes are given as human symbols even where the study used another organism, and not in the table's order.

Column: JDI-15-87-s001.docx-2-VDAC1-related_differentially_expressed_genes
Caption: fold change column in ascending order from the results of the difference analysis (Tables **S1 and S2**)  Figure S1. Pathway enrichment (KEGG) analysis of VRDEGs: Pathway map of the Salmonella infection pathway. VRDEGs, VDAC1‐related differentially expressed genes; KEGG, Kyoto Encyclopedia of Genes and Genomes. Figure S2. Pathway enrichment (KEGG) analysis of VRDEGs: Pathway map of the phagosome pathway. VRDEGs, VDAC1‐related differentially expressed genes; KEGG, Kyoto Encyclopedia of Genes and Genomes. Figure S3. Pathway enrichment (KEGG) analysis of VRDEGs: Pathway map of regulation of the actin cytoskeleton pathway. VRDEGs, VDAC1‐related differentially expressed genes; KEGG, Kyoto Encyclopedia of Genes and Genomes. Figure S4. Pathway enrichment (KEGG) analysis of VRDEGs: Pathway map of the Shigellosis pathway. VRDEGs, VDAC1‐related differentially expressed genes; KEGG, Kyoto Encyclopedia of Genes and Genomes. Figure S5. Pathway enrichment (KEGG) analysis of VRDEGs: Pathway map of the focal adhesion pathway. VRDEGs, VDAC1‐related differentially expressed genes; KEGG, Kyoto Encyclopedia of Genes and Genomes. Figure S6. Pathway enrichment (KEGG) analysis of VRDEGs: Pathway map of the pertussis pathway. VRDEGs, VDAC1‐related differentially expressed genes; KEGG, Kyoto Encyclopedia of Genes and Genomes. Figure S7. Pathway enrichment (KEGG) analysis of VRDEGs: Pathway map of the legionellosis pathway. VRDEGs, VDAC1‐related differentially expressed genes; KEGG, Kyoto Encyclopedia of Genes and Genomes. Figure S8. Pathway enrichment (KEGG) analysis of VRDEGs: Pathway map of the amoebiasis pathway. VRDEGs, VDAC1‐related differentially expressed genes; KEGG, Kyoto Encyclopedia of Genes and Genomes. Table S1. The top 20 upregulated and downregulated DEGs in the GSE30122 dataset. Table S2. The top 20 upregulated and downregulated DEGs in the GSE30529 dataset. Table S3. VDAC1‐related differentially expressed genes  Click here for additional data file
Genes (10): AGR2 C3 CHST15 CPA3 GZMA ITGB2 LTF LYZ THBS2 VCAN

Column: JDI-15-87-s001.docx-2-VDAC1-related_differentially_expressed_genes_1
Genes (10): FN1 KRT19 LUM MARCKS PFN1 PTPRC PYCARD SERPINF1 TGFBI TUBB

Column: JDI-15-87-s001.docx-2-VDAC1-related_differentially_expressed_genes_2
Genes (10): C7 CASP1 CD14 CORO1A GCNT3 ITGAM MNDA RRM2 TDO2 TUBA1B

Column: JDI-15-87-s001.docx-2-VDAC1-related_differentially_expressed_genes_3
Genes (10): ACTN1 ADAMTSL3 B2M CTNNB1 FHL2 GLIPR1 MARCKSL1 PLS1 RCN1 TNC

Column: JDI-15-87-s001.docx-2-VDAC1-related_differentially_expressed_genes_4
Genes (10): ARSF ATP1B2 BEST1 CDA DCK ENO3 NDUFC1 TUBA1C UMOD USP2

Column: JDI-15-87-s001.docx-2-VDAC1-related_differentially_expressed_genes_5
Genes (7): APOD EGF KAT2B KLK1 LPL RBP4 TRIP10
